Paper: PMC10689851
Gene lists read by software from the paper's tables and supplementary files (Rummagene). Names were converted to human gene symbols, whatever the organism studied; row order is not kept.

Column: 41467_2023_43290_MOESM9_ESM.xlsx-Fig_1a-c-Unnamed_1; 41467_2023_43290_MOESM4_ESM.xlsx-Data_S2-Unnamed_1
Caption: Source Data
Genes (151): ZBTB1, COL6A6, BTBD9, NRP2, PROCR, GNL3, IVL, PROSER1, PNCK, NUP35, SHISAL1, ZNF502, RIOK2, TRMT44, RPE65, SLAIN2, ANOS1, PRRT4, TSPAN3, WDR81, LRP1, FLT4, GUCD1, MRPS30, REST, SDHA, ZXDB, GARIN4, ZNF623, RORA, TENM3, DMKN, MMADHC, KCNH7, ZNF732, HYDIN, SEC16A, HLA-DRB1, CNIH3, ACOT11, MED12, TP53, VGF, MAGEC1, E2F4, RAPH1, GLRA2, CYYR1, POMT1, PLD4, EML3, HRC, EZH2, LRRK2, PCDHGA10, ANGPTL4, KMT2C, ASB13, AMER1, ATG2A, AHNAK2, UGT1A10, POU6F2, CYP11B1, PIEZO1, PRKCSH, MROH9, PC, ENPP3, TMSB15B, UBE2J2, APC, TAS2R41, PKIG, TRMT1, DGCR8, DOK3, CELA3B, CCDC183, PTPRN2, CHSY3, ANXA11, AFG2A, DLGAP3, KNL1, PIK3R2, TRPC4, SIX1, NKX1-2, ZNF28, NPL, NCOA3, NBPF3, CDC20, RRP12, ARMCX3, ZNF571, USP9X, DROSHA, ZNF616, CA9, ACVR1B, DGAT2L6, HIC1, COL3A1, SPRR1B, PML, TEKTIP1, SRGAP1, CPSF2, GEM, ELAC2, DYSF, ISOC2, ABHD5, EFHD1, ANKRD11, CD163L1, EP400, SHOC2, GRSF1, LRRC43, BNC2, BCOR, STARD9, GSE1, ZC3H3, RAPSN, HERC1, SOCS7, FAM13A, XPNPEP3, TIAM2, SECISBP2L, AR, NASP, TTLL10, NLRP5, TMEM245, STX19, KRT3, MPEG1, FKBP9, SLCO1B3, CDC73, CLEC12A, NEBL, ZNF568, ADGRG4, USP49, ANKIB1

Column: 41467_2023_43290_MOESM9_ESM.xlsx-Fig_2b-Fig_2b
Caption: Source Data
Genes (14): CXCL10, CCL3, CCL2, CXCL13, STING1, CCL19, CCL21, CXCL11, CGAS, CXCL9, CCL5, CCL8, CCL4, CCL18

Column: 41467_2023_43290_MOESM9_ESM.xlsx-Fig_4a-b-Fig_4a-b
Caption: Source Data
Genes (30): XAF1, HDAC2, EYA1, DNA2, CHD4, RBBP4, HMOX1, DNMT3A, XRCC2, RAD51AP1, EME1, KDM1A, RPS2, SUV39H2, C1R, CDH13, MVP, HDAC1, SERPINE1, TADA1, MTA3, LGALS1, NUPR1, CDKN1A, TAGLN, DRAM1, CFH, IFI44, NNMT, FN1

Column: 41467_2023_43290_MOESM7_ESM.xlsx-Data_S5-Curated_compendium_of_microenvironment_genes_related_to_24_microenvironment_cell_subsets
Caption: We modified two gene signatures, LM22**5**  Supplementary Data 5
Genes (345): ADGRL4, IRAG2, GFI1, RRP9, MAP4K1, MACF1, CSF3R, SLC2A6, PTPRB, TNFAIP6, PLXNA2, CXCL11, ESM1, NTN3, IL7, RYR1, PLCH2, NCR3, ST8SIA1, CLEC4A, CCR3, ACHE, IL12RB2, S1PR5, SMPD3, CXCL5, ASGR2, PGF, TIE1, CXCL3, ACVRL1, HIC1, ST6GALNAC4, CTLA4, CXCR2, CD72, ETS1, KIR2DS4, SPAG4, PKD2L2, ALOX15, P2RY10, CCL17, CRYBB1, TOP6BL, CXCL9, CDH5, TEC, ICA1, ANGPT4, FRMD4A, MMP9, EPN2, CEMP1, CDK6, RCAN3, CHST7, ZNF135, SLC7A10, ABCB9, CHI3L1, DEPDC5, MAST1, MXD1, LILRA4, ORC1, MARCO, ZNF324, RPL10L, LAIR2, ARVCF, PDCD1, LEF1, ABCB4, PGLYRP1, CCL14, APOL3, BRAF, FRMD8, TRAF4, MNDA, ZNF165, CD5, CXCR1, FAM124B, FPR2, ADRB2, TGM5, NME8, ADGRE3, CXCL13, SIGLEC1, KLHL22, ZAP70, COL8A2, GPC4, CD70, CD68, CCL22, EFNA5, CDA, CSF1, IFNG, BCL2A1, PLA2G7, CLC, KIR2DL4, TNIP3, TEK, DSC1, COL6A2, TREM1, TCL1A, EPHA1, IL26, MANEA, CCND2, FPR1, DAPK2, ASGR1, CCL1, DCN, PPBP, KCNG2, CCL8, SCN9A, TAGLN, TREML2, HHIP, COL3A1, NOX3, EAF2, P2RY2, REPS2, ARRB1, DIPK2B, ZNF286A, H2AC8, BMX, TEP1, FCGR3B, DHRS11, ANKRD55, SLC12A1, PALMD, BTNL8, SOCS1, WNT5B, PDCD1LG2, MGAM, CFP, ZNF263, SHANK3, TNFSF14, SSX1, VNN2, SMPDL3B, KIR2DL1, PLA1A, CR2, ZNF222, MROH7, LST1, VEPH1, IL21, GIPR, ZNF442, PAX7, IL4, SP140, CD1D, DCSTAMP, RRP12, SHE, NPIPB15, NFE2, ADAMTS3, CXCL10, OSM, CDH12, P2RY13, ADGRE1, SEC31B, GPR183, BACH2, TTC38, APOL6, CCL19, BEND5, CCL20, MAK, ADGRG3, MAN1A1, CREB5, CCL23, GPR18, KIR3DL2, BCL7A, MS4A2, SLAMF1, HAL, HOXA1, RNASE2, MMP25, PEAR1, FCN1, FBXL8, REN, FLT3LG, HHEX, SKA1, CYP27B1, CD40, BCL6B, CCR10, GADD45B, PDK1, UBASH3A, IL5, CLIC2, EDN1, RENBP, CRISP3, HTR2B, MZB1, GPR65, CDC25A, CCR2, CCL18, C5AR1, TNFRSF17, CD8B, CD4, INKA2, P2RY14, CD1A, WNT7A, TSHR, KLRC3, UGT2B17, CTSW, DENND5B, MEFV, NPAS1, PASK, RGS1, IL9, BHLHE41, GALR1, PAMR1, RIPOR2, CD33, FFAR2, COL6A1, FAM174B, TREM2, ZBTB10, CHI3L2, MAP4K2, DACH1, AMPD1, CYP27A1, FOXP3, NPL, TNFRSF10C, GREM1, CD1C, EBI3, PMCH, ARHGAP22, EMCN, CXCR5, PDE6C, SIT1, NAALADL1, IL4R, MAP3K13, VWF, KDR, STEAP4, CRTAM, TLR7, PPFIBP1, TRIB2, CDHR1, GZMK, MYCT1, NIPSNAP3B, KLRF1, ADAM28, IL5RA, IL1B, RNASE6, SAMSN1, CD1B, UPK3A, NTRK1, ETV3, FZD3, CEACAM3, MMRN1, KIRREL1, IL17A, GAL3ST4, BIRC3, GZMA, ESAM, MS4A6A, CD86, TRPM6, APLN, MMRN2, TYR, CLEC14A, C1orf54, MMP12, MEP1A, CD1E, CD7, HESX1, COL1A1, IL3, ADAMDEC1, CAVIN2, IL12B, RASGRP3, DEFA4, HSPA6, AQP9, NR4A3, AZU1, ROBO4, BARX2, ICOS, EPB41, BLK, CD22, C3AR1, CD8A, HRH1, HECW2, BMP6, SKAP1, PGGHG, NOD2

Column: 41467_2023_43290_MOESM7_ESM.xlsx-Data_S5-Unnamed_1
Caption: We modified two gene signatures, LM22**5**  Supplementary Data 5
Genes (338): RNASE2, UGT2B17, CHST7, MAST1, TYR, TNFAIP6, DCN, PGF, SIT1, CD33, P2RY10, EMCN, PPFIBP1, BMX, BARX2, BEND5, PLA1A, MS4A2, ANKRD55, HTR2B, CYP27A1, BACH2, FCN1, MAP3K13, SLC12A1, CRTAM, DAPK2, CCL8, MACF1, COL3A1, BRAF, RPL10L, NIPSNAP3B, AMPD1, CDK6, KLRC3, PDE6C, TEP1, ETS1, KIR2DS4, PDCD1, CD5, NTRK1, KIR2DL1, LILRA4, MMP9, MXD1, CD1C, SSX1, SIGLEC1, IL17A, CDA, COL8A2, BCL7A, ACHE, CXCL13, ZNF165, CXCL10, VWF, CLEC14A, C5AR1, CCL1, CD40, ARVCF, CD22, DENND5B, CTSW, EAF2, HHEX, CD70, ESM1, TREM2, AZU1, CEACAM3, CDH12, TNFRSF17, EBI3, GZMK, FPR1, CD4, LAIR2, GIPR, ZAP70, NPIPB15, ASGR1, IL12RB2, C1orf54, TGM5, TAGLN, SPAG4, CD8B, CCND2, ZNF222, CXCL5, IL12B, KLRF1, APOL3, CLC, GFI1, CCR2, HRH1, CXCL9, DSC1, CR2, CEMP1, PAX7, CD1B, ST6GALNAC4, FBXL8, ADAM28, ZNF135, MMRN1, SHE, TREML2, S1PR5, CD86, NOD2, GALR1, TLR7, TSHR, P2RY2, ABCB4, GPR18, NFE2, SMPD3, RASGRP3, IL7, STEAP4, TRIB2, FOXP3, CCR10, COL6A2, DEPDC5, RENBP, MEFV, TOP6BL, TNIP3, P2RY13, BMP6, HSPA6, BCL2A1, CXCR5, CYP27B1, CCR3, CXCL3, CDH5, HESX1, ALOX15, SCN9A, MROH7, PGLYRP1, MANEA, LST1, CRISP3, ABCB9, CD7, MAP4K1, COL1A1, HAL, EDN1, SLAMF1, TTC38, RRP9, IRAG2, FZD3, NPAS1, PLCH2, MMRN2, ACVRL1, SOCS1, IL21, KDR, GADD45B, FLT3LG, SKAP1, ANGPT4, NCR3, APLN, GZMA, CD8A, TCL1A, ADGRL4, ZBTB10, RYR1, CD1D, ARRB1, APOL6, RCAN3, TEC, BIRC3, EPN2, ESAM, IFNG, ADAMDEC1, ZNF324, RNASE6, KIR2DL4, UPK3A, CTLA4, KLHL22, GAL3ST4, NOX3, ZNF442, CD68, FRMD4A, MNDA, CDHR1, PLXNA2, CCL22, INKA2, CLIC2, MMP25, HHIP, NPL, GPR183, IL9, DEFA4, PASK, COL6A1, KIR3DL2, BLK, BHLHE41, ADRB2, EFNA5, CDC25A, MAN1A1, ADAMTS3, MGAM, ASGR2, HIC1, SLC7A10, RIPOR2, VNN2, ARHGAP22, CCL17, FFAR2, MEP1A, SP140, ORC1, SAMSN1, SEC31B, CCL19, PMCH, FPR2, TEK, GPR65, PTPRB, EPHA1, TNFSF14, MS4A6A, PDCD1LG2, RGS1, TNFRSF10C, IL4R, CSF3R, KIRREL1, CHI3L1, PGGHG, ADGRE3, P2RY14, NR4A3, CLEC4A, C3AR1, CSF1, LEF1, PKD2L2, PALMD, REPS2, FAM174B, MYCT1, TRAF4, SMPDL3B, ZNF286A, VEPH1, DCSTAMP, CXCR2, IL3, TRPM6, IL5RA, CREB5, ZNF263, ROBO4, CAVIN2, REN, NAALADL1, ICOS, FRMD8, TIE1, PEAR1, BCL6B, EPB41, KCNG2, IL5, GPC4, WNT7A, CFP, CHI3L2, ICA1, CD72, SHANK3, TREM1, NTN3, PAMR1, MARCO, PDK1, BTNL8, OSM, CRYBB1, CXCL11, MAP4K2, ADGRE1, WNT5B, ST8SIA1, IL1B, FCGR3B, IL26, CD1E, NME8, ADGRG3, SLC2A6, AQP9, IL4, DIPK2B, MAK, ETV3, CXCR1, PPBP, HOXA1, MZB1, UBASH3A, HECW2, SKA1, GREM1, RRP12, PLA2G7, CD1A, CCL20, FAM124B
